Gene lists read by software from the paper's tables and supplementary files (Rummagene). Names were converted to human gene symbols, whatever the organism studied; row order is not kept.

Genes (9): CXCR5 CD69 CD8A CCR7 CXCR3 NCAM1 CD19 CD4 CCR6
Column: 41698_2024_Article_604.nxml-Table_3-Antigen

Paper: PMC11106235
